Paper: PMC7295160
Gene lists read by software from the paper's tables and supplementary files (Rummagene). Names were converted to human gene symbols, whatever the organism studied; row order is not kept.

Column: NIHMS1582939-supplement-5.xlsx-Fig4C_Fetal_Single_Cell-Geneset_name
Caption: enrichment for rising genes was observed for Parkinson’s disease and Alzheimer’s disease (Figure 4A; **Table S4**)
Genes (12): C4A NUCLEOLIN SUPT20H C6 POLR3H C2 C12orf57 C3 PLAC8 BBS9 C7 C9
